Paper: PMC11414830
Source: Rummagene, which extracts columns of genes from supplementary tables. Genes are given as human symbols even where the study used another organism, and not in the table's order.

Column: SC-015-D4SC04108A-s001.pdf-0-S4
Genes (7): RPS18 RPS23 RPS19 RPS25 RPS27 RPS26 RPS13
